Paper: PMC9740416
Source: Rummagene, which extracts columns of genes from supplementary tables. Genes are given as human symbols even where the study used another organism, and not in the table's order.

Column: animals-12-03336.nxml--Gene_Name
Caption: Twenty-one GO:BP terms (25 significantly different proteins) were retrieved (**Table 2**)  Gene ontology biological process analysis (GO:BP) of differential proteins in the goat breed comparisonG0G1G2G3G4G5G6G7G8G9G10G11G12G13G14
Genes (39): CDC37, MAP2K1, USP5, DIAPH1, SGTA, EIF4E, PPP1CA, EIF3J, DPYSL3, HSP90AB1, CAP2, WDR1, ARF1, DDB1, THOP1, ST13, HBB, KLHL40, DNPH1, PPP2CA, TF, RAD23B, TWF2, SKP1, EIF2S1, FASN, ALDH7A1, PADI2, CAT, MAP3K20, AHCY, CAPN2, TARS1, FGB, CAPN3, PPID, THBS4, TKT, PPP2R1A

Column: animals-12-03336.nxml--Functional
Genes (8): CLIC1, C6orf47, GPANK1, BAG6, PRB3, MSH5, PPT2, WHR1
